Source: Rummagene, which extracts columns of genes from supplementary tables. Genes are given as human symbols even where the study used another organism, and not in the table's order.

Genes (30): CYP4F22, ZNF365, WFDC5, NUPR1, SDR9C7, IL36RN, KLF3, NIPAL4, ARG1, PPP2R2C, NDRG1, LCE3D, ATP6V1B1, KRT13, MEF2A, SPNS2, GSDMA, KRT80, CDSN, KRT6B, ATG9B, ACTA2, DMKN, LYPD5, KRT1, PRDM1, RNF39, CDCP1, EGR3, GPNMB
Column: 12931_2019_Article_1101.nxml--Gene_ID
Caption: performed on samples collected at three time points during culture: day 4, 10 and **2**  An epidermal barrier fingerprint is seen after 22 days of Azm treatmentKRT1CDSNLCE3DKLF3GSDMACDCP1KRT13ZNF365PRDM1MEF2AGPNMBNIPAL4KRT80KRT6BPPP2R2CATG9BSDR9C7RNF39NUPR1CYP4F22LYPD5ACTA2NDRG1SPNS2IL36RNEGR3ARG1WFDC5ATP6V1B1DMKN

Paper: PMC6591972
